Paper: PMC6869253
Gene lists read by software from the paper's tables and supplementary files (Rummagene). Names were converted to human gene symbols, whatever the organism studied; row order is not kept.

Column: 12885_2019_6309_MOESM1_ESM.docx-0-Gene_id_1
Caption: The detailed workflow of the ovarian cancer network and analysis is given in Fig. **1**  Additional file 1. Supplementary file of methods
Genes (45): APC, AXIN2, BARD1, BCL2, BCL2L1, BIRC5, BRCA1, BRCA2, CCND1, CCNE1, CD44, CDK2, CDK4, CDKN1A, CDKN1B, CDKN2A, CTSD, DNMT1, E2F2, EGF, ERBB2, ERCC3, FASLG, GSTP1, HIF1A, HRAS, IGF1R, INSR, ITGB3, MCAM, MDM4, MKI67, MMP2, NCOA3, NF1, PIK3CA, PPARG, PRKCI, PRKN, RAD51, RB1, SMAD4, SOD2, TERT, TNF

Column: 12885_2019_6309_MOESM1_ESM.docx-0-Description
Caption: The detailed workflow of the ovarian cancer network and analysis is given in Fig. **1**  Additional file 1. Supplementary file of methods
Genes (45): AKT1, APC, AXIN2, BARD1, BCL2, BCL2L1, BIRC5, BRCA1, BRCA2, CCND1, CCNE1, CD44, CDK2, CDK4, CDKN1A, CDKN1B, CDKN2A, CTSD, DNMT1, E2F2, EGF, ERBB2, ERCC3, FASLG, GSTP1, HIF1A, HRAS, IGF1R, INSR, ITGB3, MCAM, MDM4, MKI67, MMP2, NCOA3, PIK3CA, PPARG, PRKCI, PRKN, RAD51, RB1, SMAD4, SOD2, TERT, TNF
